Paper: PMC10314765
Gene lists read by software from the paper's tables and supplementary files (Rummagene). Names were converted to human gene symbols, whatever the organism studied; row order is not kept.

Column: ibj-27-136.nxml--Unnamed_5
Caption: 3E. The number of bands and RF in each enzymatic system is shown in **Table 5**  General information of two different zymodemes in the present studyMDHG6PDICDNH1ME
Genes (6): C6orf47 GPANK1 MSH5 PRB3 BAG6 CLIC1
